Source: Rummagene, which extracts columns of genes from supplementary tables. Genes are given as human symbols even where the study used another organism, and not in the table's order.

Genes (7): BMP3, KLF4, NOVA1, NPTX1, PBLD, STC2, TCEAL7
Column: BMRI2022-5614915.nxml--mRNA_1
Caption: STC2TCEAL7BMP3CYBRD1, HAND1, RBM20, UGP2NOVA1NPTX1PBLDCADM2, CFL2, NPTX1KLF4

Paper: PMC8794669
